Gene lists read by software from the paper's tables and supplementary files (Rummagene). Names were converted to human gene symbols, whatever the organism studied; row order is not kept.

Genes (277): DEPDC1B KIF23 WFDC2 CDCA3 PKMYT1 CKAP2L CD1A MMP12 HMGA2 IRX5 GREM1 VSIG2 MUC21 SGO1 CAPN8 KIF14 PRAME ZWINT GTSE1 TIMELESS MAGEA12 GNG4 AURKA TK1 CTSE DTL UHRF1 FAM133A MYBL2 KIF3C MAGEA4 ATOH8 FAM111B CCNB2 CHEK1 CYP2B6 LMO3 PLOD2 EPHX1 FCER1A AUNIP MCM4 CCNB1 CTHRC1 CLDN18 ANLN MAGEA6 CDCA5 GINS4 BMAL2 SCGB3A1 DSP SERPIND1 LRRK2 ZNF385B ABCA3 KIF18B PHGDH DDIAS SEMA3A CHIA IGF2BP2 AHCYL2 GGTLC1 HOPX CCNA2 ROS1 RACGAP1 MAGEA3 FANCI RAD51 NCAPG KIF11 E2F8 SCTR UCHL1 RPL39L QPCT CTSH VIL1 AQP3 SPAG5 SLPI SFTPD DSCC1 INMT HLF NEK2 C16orf89 UBE2C PGC SACK1D TUBB2B GCLC ST3GAL5 IQGAP3 PRR11 PEBP4 PBK GRIN2D KIF2C SLC26A9 SLC22A31 WDHD1 LYPD3 NCAPG2 ECT2 CLDN2 NPC2 TRIP13 CEP55 PLA2G10 NUF2 RFC4 SPOCK1 HOXB9 APOBEC3B SERPINB5 PPP1R1B SFTPC MMP28 COL11A1 GJB1 BRCA1 PEG10 CENPF BPIFB1 PRC1 PLK4 TPX2 DKK1 IGF2BP1 MSLN PLA2G1B STIL ZNF750 SLC34A2 ATAD2 HOXA10 ALOX15B SFTPB LTF CDT1 CFAP221 KIF1A WIF1 TTK IRX3 SELENBP1 FOLR1 GINS1 CDC25C MKI67 CENPU TOP2A SKA1 CXCL14 SLC22A3 MCM2 GLB1L3 ORC1 SUSD2 MAGEC2 GGH CD207 SLC15A1 CDC6 CLDN6 SFTPA2 KIFC1 PSAT1 HMMR C1orf116 NKX2-1 BUB1B RRM2 CENPA CDK1 CIP2A CLU CD1C PIGR SHCBP1 ESPL1 NDC80 AQP4 CENPE NEIL3 NAPSA FOXM1 MTFR2 SFTPA1 SKA3 KIF4A SLC46A2 SFTA2 TMEM163 CDCA8 MCM10 MELK CXCL17 ORC6 ADH1B KIF20A ASPM CYP4B1 C4BPA AGER TMPRSS11E CENPI RAD54L BIRC5 CLSPN CTSV CIMIP1 ARHGAP11A PKP2 CCNE1 CACNA2D2 LY6K PFN2 AURKB RAD51AP1 ORM1 DEPDC1 SCGB1A1 AGR3 PLK1 EXO1 KLK6 SPC25 SLC2A1 CSAG1 SCNN1B IRX2 NUSAP1 ASF1B MUC1 RNASE1 SLC16A1 CENPW HP FGB DLGAP5 AQP5 CDC20 ORM2 SCGB3A2 EGLN3 ADGRF4 BUB1 CRYM CDCA2 IGF2BP3 KPNA2 HJURP ABCC2 GKN2 DMBT1 HMGA1 CDC45 AQP1 KIF15 XRCC2 MAD2L1 CDKN3 OIP5 LMNB1 PCSK2 WDR72 SULF1 POPDC3 TYMS ALPL PIMREG TROAP NCAPH
Column: Table2.XLSX-Sheet1-ID
Caption: Click here for additional data file

Genes (20): IGF2BP1 IGF2BP2 VIRMA METTL3 METTL14 YTHDF2 IGF2BP3 WTAP YTHDF1 YTHDF3 HNRNPA2B1 HNRNPC RBM15B RBM15 FTO YTHDC2 RBMX YTHDC1 ALKBH5 ZC3H13
Column: Table1.XLSX-Sheet1-value
Caption: Click here for additional data file

Genes (210): CCNA2 MELK KPNA2 ABCC2 RACGAP1 PKP2 MCM4 AURKB PRC1 SKA3 CACNA2D2 NCAPH E2F8 NPC2 FOLR1 HMGA2 EGLN3 CENPF CDC45 DKK1 NDC80 AQP5 SCNN1B CYP2B6 ALOX15B GLB1L3 SFTPD NUF2 INMT NAPSA ORC6 CDT1 SLC34A2 NCAPG2 PLA2G1B CENPE PRAME WDHD1 SLC15A1 ANLN NEK2 MCM10 IRX3 AURKA C4BPA CYP4B1 CDC6 CLDN2 ESPL1 TTK SERPIND1 TMPRSS11E KIF11 KIF20A ABCA3 NUSAP1 ASPM SACK1D CXCL17 TK1 AGER EXO1 KIF2C PIGR RAD51 DSCC1 PRR11 CENPA CDK1 SPOCK1 LYPD3 TPX2 SHCBP1 CD1C SLC46A2 XRCC2 ASF1B IRX2 PLOD2 CHEK1 KIFC1 PGC MAD2L1 AQP4 TROAP RRM2 TYMS CDCA3 KIF14 HJURP STIL CD207 CDCA2 FAM111B CLSPN FCER1A CTSV KIF4A AUNIP DEPDC1B OIP5 LMO3 SCGB3A1 HMGA1 RAD54L RAD51AP1 NCAPG SLC2A1 CHIA GCLC PLK1 TIMELESS HOXB9 VSIG2 CLDN18 DEPDC1 PLK4 PEBP4 ADH1B KIF15 AQP3 GREM1 SFTPC SCGB3A2 HMMR GGTLC1 SPC25 KIF23 CKAP2L DSP CTSH HOXA10 POPDC3 ZWINT COL11A1 CDC25C ORC1 GINS4 SFTA2 SELENBP1 SFTPB RNASE1 PKMYT1 PBK CDKN3 CDCA8 ARHGAP11A NKX2-1 IQGAP3 IGF2BP3 BMAL2 NEIL3 UBE2C DTL KIF18B FOXM1 HP SLC22A31 LY6K SUSD2 CDCA5 LMNB1 TOP2A IGF2BP1 WFDC2 C16orf89 CCNE1 TMEM163 SCGB1A1 DMBT1 GRIN2D MKI67 CENPW GINS1 EPHX1 ATOH8 CDC20 GGH ATAD2 MTFR2 SKA1 MCM2 SEMA3A SPAG5 MYBL2 TRIP13 BIRC5 BRCA1 CCNB1 HOPX SERPINB5 DLGAP5 ZNF750 BUB1 GTSE1 ECT2 DDIAS BUB1B HLF CEP55 RFC4 IRX5 ST3GAL5 UHRF1 CCNB2 CENPU CENPI FANCI SLC16A1 KLK6
Column: Table3.XLSX-Sheet1-Gene
Caption: Click here for additional data file

Paper: PMC8697852
